Paper: PMC10986096
Source: Rummagene, which extracts columns of genes from supplementary tables. Genes are given as human symbols even where the study used another organism, and not in the table's order.

Column: 12964_2024_Article_1595.nxml-Table_1-Regulator_of_RNA_methylation
Genes (11): ALKBH5, FTO, IGF2BP1, METTL1, METTL3, NOP2, NSUN2, VIRMA, WTAP, YTHDF2, ZCCHC4

Column: 12964_2024_Article_1595.nxml-Table_2-Regulator_of_RNA_methylation
Genes (14): ALKBH5, ALYREF, FTO, IGF2BP1, METTL1, METTL14, METTL3, NOP2, NSUN2, NSUN4, NSUN5, VIRMA, WTAP, YTHDF2
